Paper: PMC5874676
Gene lists read by software from the paper's tables and supplementary files (Rummagene). Names were converted to human gene symbols, whatever the organism studied; row order is not kept.

Column: biomedicines-06-00019.nxml--Target
Caption: directed against certain OS surface targets have been explored in vitro and in vivo (**Table 1**)  Immunoconjugates tested for OS therapygp72√80 kDa sarcoma associated antigengpNMBIGF2RCD146CD166CD184CD248
Genes (5): ALCAM, CD248, CXCR4, IGF2R, MCAM
